Gene lists read by software from the paper's tables and supplementary files (Rummagene). Names were converted to human gene symbols, whatever the organism studied; row order is not kept.

Genes (6): ANXA5 BMP6 LRP1 NOTCH3 SIK2 VPS37A
Column: 12943_2024_1945_MOESM1_ESM.pdf-3-Unnamed_0

Genes (5): ANXA1 CARD11 GSDMB HNF1B PTPRR
Column: 12943_2024_1945_MOESM3_ESM.pdf-0-Unnamed_4

Genes (320): ABHD2 ABHD4 ABL1 ADCY10 AFP AKT1 AKT2 AKT3 ANGPTL2 ANGPTL4 ANKRD13C ANXA5 APOBEC3G AR ARHGEF7 ATF4 BAD BAG1 BAK1 BAX BCAR1 BCL2 BCL2L1 BCL2L11 BCL2L15 BDNF BID BIRC3 BIRC5 BMF BMP6 BNIP3 BNIP3L BRAF BRCA2 BRMS1 BSG BST2 CALR CASP10 CASP3 CASP6 CASP8 CASP9 CAV1 CBL CCAR2 CCDC178 CCN1 CCN2 CCN6 CCND1 CCR7 CD151 CD24 CD36 CD44 CD63 CDCP1 CDH1 CDH2 CDH3 CDK11A CDK11B CDKN1A CDKN1B CDKN2A CDKN3 CEACAM1 CEACAM3 CEACAM5 CEACAM6 CEBPB CEMIP CFLAR CHEK2 CLDN1 CLU COL13A1 COL4A2 CPEB2 CPT1A CRYAB CSNK2A1 CSPG4 CTNNB1 CTNND1 CTTN CXCL12 CXCL8 CXCR4 CYCS DAP3 DAPK1 DAPK2 DOCK1 E2F1 EDA2R EDIL3 EEF1A1 EEF2K EGF EGFR EIF2AK3 ELANE ELK1 EPHA2 EPHB6 ERBB2 ETV4 EZH2 FADD FAS FASLG FASN FGF2 FN1 GDF2 GLI2 GLO1 GLUD1 GRHL2 HAVCR2 HGF HIF1A HK2 HMCN1 HMGA1 HMOX1 HRAS HRC HSP90B1 HTRA1 IFI27 IGF1 IGF1R IL17A IL1RAP IL6 ILK INHBB IQGAP1 ITGA2 ITGA3 ITGA4 ITGA5 ITGA6 ITGA8 ITGAV ITGB1 ITGB3 ITGB4 ITPRIP KDM3A KDR KL KLF12 KRAS LAMA3 LAMB3 LAMC2 LATS1 LGALS1 LGALS3 LMO3 LPAR1 LRP1 LTB4R2 LTF MAP2K1 MAPK1 MAPK11 MAPK3 MAPK8 MAVS MCL1 MDM2 MEGF11 MET MGAT5 MMP11 MMP13 MMP2 MMP9 MNX1 MSLN MTA1 MTDH MTOR MUC1 MYBBP1A MYC MYH9 MYO5A NAT1 NFE2L2 NOTCH1 NOTCH3 NOX4 NQO1 NRAS NTF3 NTRK1 NTRK2 OLFM3 PAK1 PAK2 PAK3 PAK4 PARP1 PBK PDCD4 PDGFB PDGFRB PDK4 PHLDA2 PIK3CA PIK3CB PIK3CG PIK3R1 PIK3R2 PIK3R3 PIN1 PLAT PLAU PLAUR PLG PLK1 PPARG PPP1R13B PPP2CA PPP2R1A PPP2R2A PPP2R2D PPP2R5A PRDX4 PRKACA PRKCA PRKCI PRKCQ PRP4K PTEN PTGS2 PTHLH PTK2 PTK2B PTK6 PTPN1 PTPN11 PTRH2 PYCARD RAC1 RAD9A RAF1 RANBP9 RB1 RBL2 RELA RHOA RHOB RHOG RIPK1 ROCK1 RPS6KB1 S100A4 SATB1 SDCBP SEMA7A SERPINA1 SESN1 SESN2 SESN3 SFN SHC1 SIK1 SIK2 SIRPA SIRT1 SIRT3 SKP2 SLC2A1 SMAD4 SNAI2 SOD2 SP1 SPIB SPINK1 SRC STAT3 STK11 TGFB1 THBS1 TIMP1 TLE1 TLE5 TLN1 TLR3 TNFRSF10B TNFRSF12A TNFRSF1A TNFSF10 TP53 TPM1 TRAF2 TRIM31 TSG101 TUBB3 TWIST1 UBE2C VEGFA VPS37A VTN XIAP YAP1 YWHAZ ZBTB7A ZEB1 ZEB2 ZNF304 ZNF32
Column: 12943_2024_1945_MOESM13_ESM.xlsx-Supplementary_Table_1-Unnamed_1

Paper: PMC10858533
